Paper: PMC6838310
Gene lists read by software from the paper's tables and supplementary files (Rummagene). Names were converted to human gene symbols, whatever the organism studied; row order is not kept.

Column: 41398_2019_623_MOESM1_ESM.docx-1-Protein
Caption: the past seven days on a scale of zero (none) to three (severe). Using **1**  Supplementary Information
Genes (44): A1BG, AHSG, AMBP, APOA1, APOA2, APOA4, APOC1, APOC2, APOC3, APOC4, APOD, APOE, APOF, APOH, APOL1, APOM, C1QC, C1R, C1S, C2, C4BPA, CD5L, CFB, CYP21A2, ERVMER34-1, FCN3, FN1, HRG, ITIH1, ITIH2, ITIH4, KLKB1, KNG1, LUM, MRS2, SCN2A, SERPINA1, SERPINA3, SERPINF1, SERPINF2, SHBG, SLC25A6, THRB, XPNPEP1
